Paper: PMC7279299
Source: Rummagene, which extracts columns of genes from supplementary tables. Genes are given as human symbols even where the study used another organism, and not in the table's order.

Column: ijms-21-03581.nxml--Gene
Caption: a true chicken leptin orthologue [66], which has been located on chromosome 1 [67] (**Table 2**)  Gene location, protein expression, and synthesis of adipokines and its receptors in birds (chicken)LEPLEPRADIPOQADIPOR1ADIPOR2NAMPTRARRES2CMKLR1GPR1CCRL2
Genes (10): LEP, CMKLR2, ADIPOR1, CCRL2, ADIPOQ, LEPR, CMKLR1, RARRES2, ADIPOR2, NAMPT
